Paper: PMC9420433 (part 1 of 2)
Gene lists read by software from the paper's tables and supplementary files (Rummagene). Names were converted to human gene symbols, whatever the organism studied; row order is not kept.

Column: mmc1.xlsx-Marker_genes_for_annotating-Unnamed_2
Caption: Multimedia component 1
Genes (69): ARL4C, ASPM, BCAN, BST2, CDH2, CDH6, CDKN1C, CENPE, CLSPN, CNMD, COL1A1, COL1A2, COL3A1, COL6A3, COL9A1, COL9A3, EDNRA, EDNRB, ELAVL3, ELAVL4, EMX2, EPYC, FIBIN, H1-4, H1-5, H3C2, IGFBP2, IGFBP7, INSM1, LGALS1, LYPD1, MAB21L1, MAB21L2, MEIS2, MEST, MSX1, MYBPH, MYH3, MYL11, NES, NHLH1, NR2F1, NR2F2, ONECUT2, PAX8, PCSK1N, PDGFC, PDGFRA, PEG10, PITX2, PLP1, PMEL, POU2F2, PPP1R17, PRRX1, RSPO3, RTN1, SHISA2, SIX1, STMN2, TAGLN3, TFAP2B, TNNC2, TNNI2, TOP2A, TPX2, UBE2C, VCAN, WT1

Column: mmc1.xlsx-all_markers_0_5_spliced-Unnamed_0
Caption: Multimedia component 1
Genes (1846): AASDHPPT, ABLIM3, ABRACL, ACAN, ACAT2, ACBD3, ACLY, ACP1, ACSL3, ACTA1, ACTB, ACTC1, ACTG1, ACTN2, ACTR3, ACVR2A, ACVR2B, ADAMTS5, ADD3, ADRM1, AEBP1, AFAP1, AFAP1L1, AFDN, AFF4, AGL, AGPAT5, AHCY, AHCYL1, AIFM1, AK3, AKAP12, AKAP9, AKIRIN1, AKR1B1, AKR1B10, AKT1, ALKBH7, ALPK2, ALPK3, ALYREF, AMOT, AMOTL2, ANAPC11, ANAPC16, ANKRD36C, ANP32A, ANP32B, ANP32E, ANXA2, ANXA5, AOPEP, AP1S2, AP2M1, APAF1, APCDD1, APEX1, APLP1, APLP2, APMAP, APOBEC2, APOE, APP, ARF1, ARF4, ARGLU1, ARID1A, ARID3A, ARL3, ARL4C, ARL6IP4, ARL6IP5, ARLN, ARMCX2, ARMCX3, ARPC2, ARPC3, ARPC5L, ARPP21, ASAP1, ASPM, ATAD5, ATF4, ATOX1, ATP1B1, ATP1B3, ATP2A1, ATP2A2, ATP2B1, ATP2B4, ATP5F1A, ATP5F1B, ATP5F1C, ATP5F1D, ATP5F1E, ATP5IF1, ATP5MC1, ATP5MC2, ATP5MC3, ATP5ME, ATP5MF, ATP5MG, ATP5MJ, ATP5MK, ATP5PB, ATP5PD, ATP5PF, ATP5PO, ATP6AP2, ATP6V0B, ATP6V0E1, ATP6V1E1, ATP6V1F, ATP6V1G1, ATRAID, ATXN7L3B, AURKAIP1, AURKB, AUTS2, B3GALT2, BANF1, BARHL1, BASP1, BAZ1A, BAZ1B, BAZ2B, BBLN, BBX, BCAN, BCAP31, BCAT1, BCHE, BCL7A, BEX1, BEX2, BEX3, BEX4, BICD1, BIN1, BIRC5, BMP4, BOD1L1, BPNT2, BRD2, BRD3, BRD7, BRK1, BSG, BST2, BTBD17, BTF3, BTG1, BTG2, BUB1, BUB3, BZW2, C11orf58, C12orf57, C1GALT1, C1QBP, C1orf105, C1orf122, C1orf21, C21orf58, CACNA1A, CACNA2D1, CACYBP, CADM1, CALD1, CALM1, CALM3, CALR, CALR3, CAMK2D, CAMK2N1, CAMLG, CANX, CAP1, CAP2, CAPN6, CAPZA1, CAPZA2, CAPZB, CARHSP1, CASK, CASQ2, CAST, CAVIN4, CBX1, CBX3, CBX5, CCAR1, CCDC167, CCDC34, CCDC8, CCDC80, CCDC85B, CCDC88A, CCDC90B, CCL14, CCNA2, CCNB1, CCNB1IP1, CCNB2, CCND1, CCND2, CCND3, CCNI, CCNI2, CCT2, CCT3, CCT4, CCT5, CCT6A, CCT7, CCT8, CD164, CD24, CD276, CD63, CD81, CD99, CDC20, CDC42, CDC42BPB, CDC42EP5, CDCA2, CDCA8, CDH11, CDH15, CDH2, CDH22, CDH23, CDH6, CDK1, CDK4, CDK5RAP2, CDK6, CDKN1A, CDKN1C, CDO1, CDV3, CEBPZ, CELF2, CENPE, CENPF, CENPH, CENPK, CENPU, CENPV, CENPW, CENPX, CEP170, CEP350, CETN2, CFL2, CHCHD2, CHD4, CHD7, CHMP2A, CHMP5, CHRNA1, CIB2, CIRSR, CKAP2, CKAP4, CKAP5, CKB, CKM, CKS1B, CKS2, CLIC1, CLINT1, CLSPN, CLTA, CLU, CMC2, CMSS1, CMTM3, CMYA5, CNBP, CNIH1, CNMD, CNN3, CNOT6L, CNP, CNTNAP2, COA4, COBL, COL11A1, COL11A2, COL19A1, COL1A1, COL1A2, COL25A1, COL27A1, COL2A1, COL3A1, COL4A2, COL5A2, COL6A1, COL6A2, COL6A3, COL9A1, COL9A2, COL9A3, COMMD1, COMMD6, COPRS, COPZ1, COTL1, COX17, COX4I1, COX5A, COX5B, COX6B1, COX6C, COX7A2, COX7B, COX7B2, COX7C, COXFA4, CPAP, CPE, CPNE3, CPSF4, CPXM1, CRABP1, CRABP2, CRTAP, CRYAB, CRYL1, CSDE1, CSE1L, CSNK1A1, CSRP2, CSTB, CTBP2, CTHRC1, CTNNA1, CTNNAL1, CTSK, CUEDC2, CUL3, CXCR4, CXXC5, CYB5R1, CYB5R3, CYC1, CYCS, CYP2E1, CYTL1, DAAM1, DACH1, DACT1, DAG1, DAZAP1, DBF4, DBI, DBN1, DCAF5, DCC, DCP2, DCTN3, DCX, DCXR, DDAH2, DDB1, DDR2, DDT, DDX1, DDX17, DDX18, DDX21, DDX46, DDX5, DDX51, DDX52, DDX53, DEK, DEPDC1, DEPTOR, DES, DGUOK, DHX29, DHX36, DHX9, DLGAP5, DLK1, DLL3, DMD, DNAJA1, DNAJC1, DNAJC7, DNER, DNMT1, DOCK11, DPPA4, DPYSL2, DPYSL3, DR1, DRC4, DSCC1, DSP, DST, DSTN, DTYMK, DUT, DYNC1H1, DYNC1I2, DYNC1LI1, DYNLL1, DYNLRB1, DYNLT1, DYRK2, EAPP, EBF1, EBF3, EBPL, ECHS1, ECI1, ECI2, ECRG4, ECT2, EDF1, EDNRA, EDNRB, EEA1, EEF1A1, EEF1B2, EEF1D, EEF2, EFNA5, EFNB1, EFNB2, EFNB3, EHBP1L1, EID1, EIF1, EIF1B, EIF2AK2, EIF2AK4, EIF2S2, EIF2S3, EIF3A, EIF3B, EIF3D, EIF3E, EIF3F, EIF3H, EIF3J, EIF3K, EIF3L, EIF3M, EIF4A1, EIF4A2, EIF4A3, EIF4B, EIF4EBP1, EIF4EBP2, EIF4G1, EIF4G2, EIF5, EIF5A, EIF5A2, EIF5B, ELAVL2, ELAVL3, ELAVL4, ELOB, EMC10, EMID1, EMILIN1, EML4, EMP2, EMP3, EMX2, ENAH, ENC1, ENDOD1, ENO1, ENO3, ENOX2, ENY2, EPB41, EPB41L3, EPRS1, EPS8, EPYC, ERG28, ERH, ERP29, ETFA, ETFB, ETS1, EVA1B, EWSR1, EZH2, EZR, FABP5, FADS1, FADS2, FAM162A, FAM168B, FAM171A2, FAM171B, FAM204A, FAM50A, FAM78A, FASN, FAT1, FAT3, FAU, FBL, FBN2, FBXL2, FBXO10, FBXO5, FBXW7, FDFT1, FDPS, FERMT2, FGF13, FGF9, FGFBP2, FHL1, FIBIN, FILIP1, FIS1, FKBP2, FKBP3, FLNA, FLNB, FLNC, FMR1, FNBP1L, FNDC3A, FNDC5, FOXC1, FOXP1, FSCN1, FST, FSTL1, FTH1, FTL, FUS, FXR1, FYN, FZD3, FZD7, G2E3, G3BP1, G3BP2, GABARAPL2, GADD45GIP1, GALNT1, GAMT, GAP43, GAPDH, GAS1, GCC2, GDI1, GFPT1, GFRA1, GHITM, GINS2, GJA5, GJD2, GKAP1, GLIPR2, GLO1, GLRX5, GLUL, GMDS, GMNN, GMPS, GNAI2, GNAS, GNB1, GNB2, GNG3, GNG5, GOLGA4, GOLGB1, GOLIM4, GOLM1, GPBP1, GPC1, GPC2, GPC3, GPC6, GPM6B, GPX4, GPX7, GRID2, GRIN2A, GRINA, GRSF1, GSK3B, GSN, GSPT1, GSTO1, GSTP1, GTF2A2, GTF2I, GTF3A, GTPBP4, GTSE1, GYPC, H1-0, H1-10, H1-2, H1-3, H1-4, H1-5, H2AC17, H2AC20, H2AX, H2AZ1, H2AZ2, H3-3B, H3C2, H4C3, HACD3, HADH, HADHA, HADHB, HAPLN1, HDAC2, HDGF, HDGFL2, HDIP1, HDLBP, HELLS, HELZ, HES1, HES4, HES6, HIF1A, HINT1, HIPK2, HIPK3, HJV, HLA-A, HMGA1, HMGA2, HMGB1, HMGB2, HMGB3, HMGCR, HMGCS1, HMGN1, HMGN3, HMGXB4, HMMR, HNRNPA0, HNRNPA1, HNRNPA2B1, HNRNPA3, HNRNPAB, HNRNPC, HNRNPD, HNRNPDL, HNRNPF, HNRNPH1, HNRNPH3, HNRNPM, HNRNPR, HNRNPU, HNRNPUL1, HOXA7, HOXA9, HP1BP3, HPF1, HRC, HSBP1, HSP90AA1, HSP90AB1, HSP90B1, HSPA4, HSPA5, HSPA8, HSPA9, HSPB1, HSPB3, HSPD1, HSPE1, HSPH1, HTATSF1, HTRA1, IARS2, ICAM4, ID1, ID2, ID3, ID4, IDH2, IDI1, IFI27L2, IFITM3, IFT25, IGBP1, IGDCC3, IGF1R, IGF2BP1, IGF2BP2, IGF2BP3, IGFBP2, IGFBP4, IGFBP5, IGFBP7, IGFBPL1, IL11RA, IL13RA1, IL17B, ILF2, ILF3, IMPDH2, INA, INPP4B, INSIG1, INSM1, IPO5, IPO7, IRF2BP2, ISCU, ISG15, ISYNA1, ITGA4, ITGA6, ITGAE, ITGB1, ITM2A, ITM2B, ITM2C, JAM2, JAM3, JARID2, JMJD1C, JPT1, JSRP1, JUND, KAT6B, KATNBL1, KCNE5, KCTD12, KDELR1, KDM1A, KDM5B, KIF11, KIF14, KIF15, KIF18A, KIF1A, KIF1B, KIF20B, KIF22, KIF23, KIF24, KIF2C, KIF4A, KIF5B, KIF5C, KIFAP3, KLC1, KLF5, KLHL13, KLHL31, KLHL40, KLHL41, KLK10, KMT2A, KMT2C, KMT2E, KNOP1, KPNA2, KPNA4, KPNB1, KRAS, KREMEN2, KRT10, KRT18, KRT8, KTN1, LAMC1, LAMTOR2, LAMTOR5, LAPTM4A, LAPTM4B, LARS1, LBR, LBX1, LDHA, LDHB, LGALS1, LGALS3, LGR4, LHFPL6, LHX9, LIG1, LIMA1, LIMCH1, LIMS1, LITAF, LIX1, LMAN1, LMNA, LMNB1, LMO4, LMO7, LMOD3, LPAR4, LPIN2, LRIG3, LRPPRC, LRRC39, LRRFIP1, LRRN1, LSAMP, LSM3, LSM4, LSM5, LSM7, LSM8, LTAP1, LTBP1, LUC7L3, LY6H, LYPD1, MAB21L1, MAB21L2, MACF1, MACIR, MACROH2A1, MAD2L1, MAGED1, MALSU1, MAN1A2, MANF, MAP1A, MAP1B, MAP1LC3B, MAP2, MAP2K1, MAP2K2, MAP4, MAP4K4, MAP7D1, MAP9, MAPK1, MAPRE1, MARCKS, MARCKSL1, MAT2A, MATN1, MATN4, MCM3, MCM7, MDFI, MDH1, MDH2, MDK, MEA1, MECOM, MEF2C, MEIS2, MEST, MET, METAP2, METTL26, METTL9, MEX3A, MFAP1, MGP, MGST3, MIA, MIB1, MICOS13, MICU1, MICU2, MID1, MIDN, MIMS2, MIS18BP1, MITF, MKI67, MLEC, MLF2, MLLT11, MLLT3, MMADHC, MNAT1, MORF4L1, MORF4L2, MOSPD1, MOXD1, MPC1, MPC2, MPST, MPZ, MRAS, MRC2, MRLN, MRPL11, MRPL14, MRPL20, MRPL3, MRPL32, MRPL34, MRPL41, MRPL42, MRPL51, MRPL52, MRPL57, MRPS15, MRPS21, MRPS34, MRPS6, MSI2, MSMO1, MSN, MSRB2, MSTN, MSX1, MSX2, MT-ATP6, MT-ATP8, MT-CO1, MT-CO2, MT-CO3, MT-ND1, MT-ND2, MT-ND3, MT-ND4, MT-ND5, MTCH1, MTDH, MTPN, MTURN, MXD4, MYADM, MYBL2, MYBPH, MYEF2, MYH10, MYH3, MYH8, MYH9, MYL1, MYL11, MYL12A, MYL12B, MYL4, MYL6, MYL6B, MYL9, MYMK, MYO10, MYO18B, MYOD1, MYOF, MYOG, MYOM1, MYOT, MYOZ2, MZT1, MZT2B, NACA, NAE1, NAP1L1, NAP1L4, NARS1, NASP, NAV1, NAV2, NAV3, NCAM1, NCAPG, NCOA1, NCS1, NDC80, NDN, NDNF, NDUFA1, NDUFA11, NDUFA5, NDUFA6, NDUFA8, NDUFAB1, NDUFAF3, NDUFAF8, NDUFB1, NDUFB11, NDUFB2, NDUFB5, NDUFB8, NDUFC1, NDUFS1, NDUFS5, NDUFS6, NDUFS8, NDUFV1, NDUFV3, NEB, NEDD4L, NEFL, NEFM, NELFE, NELL2, NENF, NES, NEUROD4, NEXN, NFIA, NFIB, NHERF1, NHLH1, NHP2, NICOL1, NID1, NIFK, NIN, NIPBL, NKAIN4, NKTR, NLRP1, NLRP11, NMRK1, NMRK2, NOP10, NOP53, NOP56, NOP58, NOTCH3, NOVA1, NPEPPS, NPM1, NPR3, NR2F1, NR2F2, NR2F6, NRDC, NRK, NSA2, NSD1, NSD2, NSD3, NSFL1C, NT5DC2, NUCKS1, NUCLEOLIN, NUDC, NUDT1, NUDT11, NUF2, NUSAP1, NUTF2, OAF, OAZ1, OAZ2, OBSL1, OCIAD1, ODC1, OLFM1, ONECUT2, OSBPL8, OST4, OSTC, OXA1L, P4HB, PABPC1, PABPC4, PABPN1, PAFAH1B3, PAICS, PAIP2, PAK2, PAK3, PALLD, PALMD, PAM, PAPSS2, PARK7, PARM1, PARP1, PARP11, PARP12, PARP14, PARP15, PARP16, PAX3, PAX8, PBK, PBRM1, PCBP1, PCBP2, PCBP4, PCDH10, PCDH17, PCDH18, PCDHGA12, PCM1, PCNA, PCOLCE, PCSK1N, PDCD5, PDGFA, PDGFC, PDGFRA, PDHA1, PDHB, PDIA3, PDIA4, PDLIM3, PDLIM4, PDLIM5, PDZRN3, PEBP1, PEG10, PFDN2, PFDN5, PFN1, PGD, PGK1, PGLS, PGP, PGRMC1, PHB2, PHF6, PHGDH, PHIP, PHLDA1, PHPT1, PIK3R1, PITX2, PJA2, PKDCC, PKIA, PKM, PLCE1, PLEC, PLEKHA5, PLGRKT, PLP1, PLPPR3, PLS3, PMEL, PMP22, PNISR, PNN, PNRC1, PNRC2, POLD2, POLE4, POLR2A, POLR2F, POLR2I, POLR2L, PON2, POSTN, POU2F2, POU3F2, PPA1, PPDPF, PPFIBP1, PPIB, PPIG, PPM1G, PPP1CA, PPP1R14A, PPP1R14B, PPP1R14C, PPP1R17, PPP2R1A, PRDX1, PRDX2, PRDX3, PRDX4, PRDX5, PRDX6, PRELID1, PREX1, PRICKLE1, PRKAB2, PRKDC, PRMT1, PRMT2, PRPF38B, PRPF40A, PRPF6, PRRC2B, PRRX1, PRXL2A, PSAP, PSIP1, PSMA3, PSMA4, PSMA7, PSMB1, PSMB2, PSMB3, PSMB4, PSMB6, PSMC3, PSMC5, PSMD1, PSMD11, PSMD12, PSMD2, PSMD4, PSMD6, PSMD8, PSME1, PSME2, PTBP1, PTGES3, PTMA, PTMS, PTN, PTPN2, PTPRF, PTPRZ1, PTTG1, PTTG1IP, PUF60, PURB, QKI, QPRT, RAB13, RAB2A, RAB7A, RABL6, RAC1, RACK1, RAD21, RAD23A, RALGDS, RALGPS2, RAN, RANBP1, RAP1GDS1, RAPGEF5, RAPSN, RASD1, RASSF4, RB1, RBFOX2, RBIS, RBM17, RBM24, RBM3, RBM8A, RBMX, RBMX2, RBP1, RCC2, RCN2, RERE, RFC1, RFLNA, RFX4, RGS10, RGS2, RHAG, RHEB, RHOBTB3, RHOC, RHOQ, RIF1, RIOX2, RIPPLY3, RMND5A, RND2, RND3, RNF217, RNF7, RNPS1, ROBO1, ROCK1, ROCK2, ROMO1, RPA3, RPAIN, RPL10, RPL10A, RPL11, RPL12, RPL13, RPL13A, RPL14, RPL18, RPL18A, RPL19, RPL21, RPL22, RPL22L1, RPL23, RPL23A, RPL24, RPL26L1, RPL27, RPL27A, RPL28, RPL29, RPL3, RPL30, RPL31, RPL32, RPL34, RPL35, RPL35A, RPL36, RPL36A, RPL36AL, RPL37, RPL37A, RPL38, RPL39, RPL4, RPL41, RPL5, RPL6, RPL7, RPL7A, RPL8, RPL9, RPLP0, RPLP1, RPLP2, RPN2, RPRM, RPS10, RPS11, RPS12, RPS13, RPS14, RPS15, RPS15A, RPS16, RPS17, RPS18, RPS19, RPS2, RPS20, RPS21, RPS23, RPS24, RPS25, RPS26, RPS27, RPS27A, RPS27L, RPS28, RPS29, RPS3, RPS3A, RPS4X, RPS5, RPS6, RPS7, RPS8, RPS9, RPSA, RPSA2, RRAGD, RRBP1, RRM1, RRP1B, RSF1, RSL1D1, RSL24D1, RSPO3, RSRC2, RTL8A, RTL8C, RTN1, RTN2, RTN3, RTN4, RTRAF, RUNX1T1, RWDD1, RXRG, RYR1, S100A10, S100A11, S100A13, S100A6, S100B, SAC3D1, SAE1, SAFB, SAR1A, SARAF, SARS1, SARS2, SASH1, SAT1, SAT2, SBDS, SC5D, SCAF11, SCAND1, SCD, SCD5, SCG3, SCRIB, SCRN1, SCX, SDC2, SDCBP, SDK2, SEC11A, SEC31A, SEC61B, SEC61G, SEC62, SEC63, SELENOP, SELENOW, SEM1, SEMA3D, SEMA6A, SERBP1, SERINC1, SERP1, SERPINE2, SERPINF1, SESN3, SET, SETD2, SF3A3, SF3B1, SF3B2, SFPQ, SFRP1, SFRP2, SGCA, SGCB, SGCD, SGMS1, SGMS2, SGO2, SGTA, SH3BGRL, SH3BGRL3, SH3GLB1, SH3PXD2A, SHANK3, SHD, SHISA2, SHOX2, SINHCAF, SIRT2, SIVA1, SIX1, SKA2, SKP1, SKP2, SLC25A3, SLC25A31, SLC25A32, SLC25A33, SLC25A34, SLC25A36, SLC25A4, SLC25A5, SLC25A51, SLC25A52, SLC25A53, SLC25A6, SLC38A1, SLC38A11, SLC38A2, SLC66A2, SLF2, SLIRP, SMAP1, SMARCA1, SMARCA4, SMARCA5, SMARCB1, SMARCC1, SMARCD3, SMC1A, SMC2, SMC3, SMC4, SMC6, SMCHD1, SMDT1, SMIM30, SMOC1, SMPX, SMS, SMYD1, SNCG, SNORC, SNRNP25, SNRPA, SNRPA1, SNRPB, SNRPB2, SNRPD1, SNRPD3, SNRPE, SNRPF, SNRPG, SNRPN, SNTB1, SNX18, SNX3, SOD1, SON, SORBS1, SORBS2, SOX11, SOX2, SOX4, SOX5, SOX6, SOX9, SPAG9, SPARC, SPARCL1, SPATS2L, SPCS1, SPCS3, SPDL1, SPG21, SPIN1, SPTAN1, SPTBN1, SQLE, SRGAP1, SRL, SRM, SRP14, SRP68, SRPK3, SRRM1, SRRM4, SRRT, SRSF2, SRSF3, SRSF4, SRSF7, SRSF9, SSB, SSBP1, SSBP2, SSBP3, SSBP4, SSR2, SSR3, SSR4, SSRP1, SSTR2, ST13, STAC3, STC1, STC2, STIP1, STK24, STK25, STK26, STK39, STMN1, STMN2, STMN4, STOML2, STRAP, STRN3, SUB1, SUCLG1, SUCO, SUGT1, SULF2, SUMO3, SUPT16H, SUPT4H1, SUZ12, SVBP, SVIL, SYAP1, SYF2, SYNCRIP, SYNE1, SYNE2, SYNPO2L, SYT1, SYT11, SYT4, TACC3, TAF10, TAGLN3, TALDO1, TAOK1, TARS1, TAX1BP1, TBC1D1, TBCA, TBCB, TBL1XR1, TBX15, TCEA3, TCEAL4, TCEAL7, TCEAL8, TCEAL9, TCERG1, TCF25, TCF4, TCF7L1, TCF7L2, TCP1, TEAD4, TFAP2B, TFDP2, THBS1, THOC7, THRAP3, THSD7A, THSD7B, TIMCC, TIMM13, TIMM8B, TIMP1, TIMP3, TJP1, TKT, TKTL1, TLE1, TLE4, TLE5, TLN1, TM9SF3, TMBIM6, TMED10, TMED4, TMED9, TMEM109, TMEM123, TMEM147, TMEM14C, TMEM160, TMEM167A, TMEM176A, TMEM219, TMEM258, TMEM47, TMEM59, TMEM88, TMEM97, TMPO, TMSB10, TMSB15A, TMSB4X, TNC, TNIK, TNNC1, TNNC2, TNNI1, TNNI2, TNNT1, TNNT2, TNNT3, TNPO1, TNRC6B, TNS3, TOMM20, TOMM22, TOMM7, TOP1, TOP2A, TOP2B, TP53BP2, TPBG, TPI1, TPM1, TPM2, TPM3, TPM4, TPR, TPRKB, TPT1, TPX2, TRA2B, TRAF5, TRAM1, TRDN, TRIL, TRIM24, TRIM28, TRIM44, TRIM55, TRIP11, TRIP12, TRMT112, TSC22D1, TSC22D3, TSHZ2, TSN, TSPAN3, TSPAN31, TSPAN32, TSPAN7, TSPO, TTC3, TTK, TTN, TTYH1, TUBA1A, TUBA1B, TUBA4A, TUBB, TUBB1, TUBB2A, TUBB2B, TUBB3, TUBB4B, TUFM, TULP4, TUT4, TXLNB, TXN, TXN2, TXNDC17, TXNIP, TXNL1, TXNL4A, TYMS, UACA, UBA1, UBA2, UBA52, UBB, UBC, UBE2C, UBE2D3, UBE2E2, UBE2G2, UBE2H, UBE2I, UBE2M, UBE2N, UBE2QL1, UBE2R2, UBE2S, UBE2T, UBE2V2, UBL3, UBL5, UBR4, UBTF, UCHL1, UCP2, UGP2, UNC45B, UQCC2, UQCR10, UQCR11, UQCRB, UQCRC1, UQCRH, UQCRQ, USO1, USP1, USP11, USP12, USP14, USP22, USP9X, UTP11, VAMP5, VAMP8, VAPA, VASP, VCAN, VCP, VDAC1, VDAC2, VDAC3, VEGFD, VGLL2, VGLL4, VIM, VPS28, VPS29, VPS35, WBP11, WDR43, WDR44, WFDC2, WFIKKN1, WRNIP1, WT1, WWP2, WWTR1, XIRP2, XPNPEP2, XPNPEP3, XPO1, XPO4, XRCC5, XRCC6, XRN2, YBX1, YBX3, YES1, YPEL5, YTHDF2, YWHAB, YWHAE, YWHAG, YWHAH, YWHAQ, YWHAZ, ZBTB20, ZC3H13, ZC3HAV1, ZCCHC13, ZCRB1, ZEB1, ZFAND5, ZFHX3, ZFHX4, ZFP36L1, ZFP36L2, ZFR, ZFYVE16, ZIC2, ZKSCAN1, ZMAT2, ZMYND8, ZNF106, ZNF215, ZNF22, ZNF292, ZNF428, ZNF462, ZNF622, ZNF770, ZRANB2, ZWINT, ZYG11B

Column: mmc1.xlsx-all_markers_0_5_spliced-gene
Caption: Multimedia component 1
Genes (1779): AASDHPPT, ABLIM3, ABRACL, ACAN, ACAT2, ACBD3, ACLY, ACP1, ACSL3, ACTA1, ACTB, ACTC1, ACTG1, ACTN2, ACTR3, ACVR2A, ACVR2B, ADAMTS5, ADD3, ADRM1, AEBP1, AFAP1, AFAP1L1, AFDN, AFF4, AGL, AGPAT5, AHCY, AHCYL1, AIFM1, AK3, AKAP12, AKAP9, AKIRIN1, AKR1B1, AKT1, ALKBH7, ALPK2, ALPK3, ALYREF, AMOT, AMOTL2, ANAPC11, ANAPC16, ANKRD36C, ANP32A, ANP32B, ANP32E, ANXA2, ANXA5, AOPEP, AP1S2, AP2M1, APAF1, APCDD1, APEX1, APLP1, APLP2, APMAP, APOBEC2, APOE, APP, ARF1, ARF4, ARGLU1, ARID1A, ARID3A, ARL3, ARL4C, ARL6IP4, ARL6IP5, ARLN, ARMCX2, ARMCX3, ARPC2, ARPC3, ARPC5L, ARPP21, ASAP1, ASPM, ATAD5, ATF4, ATOX1, ATP1B1, ATP1B3, ATP2A1, ATP2A2, ATP2B1, ATP2B4, ATP5F1A, ATP5F1B, ATP5F1C, ATP5F1D, ATP5F1E, ATP5IF1, ATP5MC1, ATP5MC2, ATP5MC3, ATP5ME, ATP5MF, ATP5MG, ATP5MJ, ATP5MK, ATP5PB, ATP5PD, ATP5PF, ATP5PO, ATP6AP2, ATP6V0B, ATP6V0E1, ATP6V1E1, ATP6V1F, ATP6V1G1, ATRAID, ATXN7L3B, AURKAIP1, AURKB, AUTS2, B3GALT2, BANF1, BARHL1, BASP1, BAZ1A, BAZ1B, BAZ2B, BBLN, BBX, BCAN, BCAP31, BCAT1, BCHE, BCL7A, BEX1, BEX2, BEX3, BEX4, BICD1, BIN1, BIRC5, BMP4, BOD1L1, BPNT2, BRD2, BRD3, BRD7, BRK1, BSG, BST2, BTBD17, BTF3, BTG1, BTG2, BUB1, BUB3, BZW2, C11orf58, C12orf57, C1GALT1, C1QBP, C1orf105, C1orf122, C1orf21, C21orf58, CACNA1A, CACNA2D1, CACYBP, CADM1, CALD1, CALM1, CALM3, CALR, CAMK2D, CAMK2N1, CAMLG, CANX, CAP1, CAP2, CAPN6, CAPZA1, CAPZA2, CAPZB, CARHSP1, CASK, CASQ2, CAST, CAVIN4, CBX1, CBX3, CBX5, CCAR1, CCDC167, CCDC34, CCDC8, CCDC80, CCDC85B, CCDC88A, CCDC90B, CCNA2, CCNB1, CCNB1IP1, CCNB2, CCND1, CCND2, CCND3, CCNI, CCT2, CCT3, CCT4, CCT5, CCT6A, CCT7, CCT8, CD164, CD24, CD276, CD63, CD81, CD99, CDC20, CDC42, CDC42BPB, CDC42EP5, CDCA2, CDCA8, CDH11, CDH15, CDH2, CDH6, CDK1, CDK4, CDK5RAP2, CDK6, CDKN1A, CDKN1C, CDO1, CDV3, CEBPZ, CELF2, CENPE, CENPF, CENPH, CENPK, CENPU, CENPV, CENPW, CENPX, CEP170, CEP350, CETN2, CFL2, CHCHD2, CHD4, CHD7, CHMP2A, CHMP5, CHRNA1, CIB2, CIRSR, CKAP2, CKAP4, CKAP5, CKB, CKM, CKS1B, CKS2, CLIC1, CLINT1, CLSPN, CLTA, CLU, CMC2, CMSS1, CMTM3, CMYA5, CNBP, CNIH1, CNMD, CNN3, CNOT6L, CNP, CNTNAP2, COA4, COBL, COL11A1, COL11A2, COL19A1, COL1A1, COL1A2, COL25A1, COL27A1, COL2A1, COL3A1, COL4A2, COL5A2, COL6A1, COL6A2, COL6A3, COL9A1, COL9A2, COL9A3, COMMD1, COMMD6, COPRS, COPZ1, COTL1, COX17, COX4I1, COX5A, COX5B, COX6B1, COX6C, COX7A2, COX7B, COX7C, COXFA4, CPAP, CPE, CPNE3, CPXM1, CRABP1, CRABP2, CRTAP, CRYAB, CRYL1, CSDE1, CSE1L, CSNK1A1, CSRP2, CSTB, CTBP2, CTHRC1, CTNNA1, CTNNAL1, CTSK, CUEDC2, CUL3, CXCR4, CXXC5, CYB5R1, CYB5R3, CYC1, CYCS, CYTL1, DAAM1, DACH1, DACT1, DAG1, DAZAP1, DBF4, DBI, DBN1, DCAF5, DCC, DCP2, DCTN3, DCX, DCXR, DDAH2, DDB1, DDR2, DDT, DDX1, DDX17, DDX18, DDX21, DDX46, DDX5, DDX52, DEK, DEPDC1, DEPTOR, DES, DGUOK, DHX29, DHX36, DHX9, DLGAP5, DLK1, DLL3, DMD, DNAJA1, DNAJC1, DNAJC7, DNER, DNMT1, DOCK11, DPPA4, DPYSL2, DPYSL3, DR1, DSP, DST, DSTN, DTYMK, DUT, DYNC1H1, DYNC1I2, DYNC1LI1, DYNLL1, DYNLRB1, DYNLT1, DYRK2, EAPP, EBF1, EBF3, EBPL, ECHS1, ECI1, ECI2, ECRG4, ECT2, EDF1, EDNRA, EDNRB, EEA1, EEF1A1, EEF1B2, EEF1D, EEF2, EFNA5, EFNB1, EFNB2, EFNB3, EHBP1L1, EID1, EIF1, EIF1B, EIF2AK2, EIF2AK4, EIF2S2, EIF2S3, EIF3A, EIF3B, EIF3D, EIF3E, EIF3F, EIF3H, EIF3J, EIF3K, EIF3L, EIF3M, EIF4A1, EIF4A2, EIF4A3, EIF4B, EIF4EBP1, EIF4EBP2, EIF4G1, EIF4G2, EIF5, EIF5A, EIF5B, ELAVL2, ELAVL3, ELAVL4, ELOB, EMC10, EMID1, EMILIN1, EML4, EMP2, EMP3, EMX2, ENAH, ENC1, ENDOD1, ENO1, ENO3, ENOX2, ENY2, EPB41, EPB41L3, EPRS1, EPS8, EPYC, ERG28, ERH, ERP29, ETFA, ETFB, ETS1, EVA1B, EWSR1, EZH2, EZR, FABP5, FADS1, FADS2, FAM162A, FAM168B, FAM171A2, FAM171B, FAM204A, FAM50A, FAM78A, FASN, FAT1, FAT3, FAU, FBL, FBN2, FBXO5, FBXW7, FDFT1, FDPS, FERMT2, FGF13, FGF9, FGFBP2, FHL1, FIBIN, FILIP1, FIS1, FKBP2, FKBP3, FLNA, FLNB, FLNC, FMR1, FNBP1L, FNDC3A, FNDC5, FOXC1, FOXP1, FSCN1, FST, FSTL1, FTH1, FTL, FUS, FXR1, FYN, FZD3, FZD7, G2E3, G3BP1, G3BP2, GABARAPL2, GADD45GIP1, GALNT1, GAMT, GAP43, GAPDH, GAS1, GCC2, GDI1, GFPT1, GFRA1, GHITM, GINS2, GJA5, GJD2, GKAP1, GLIPR2, GLO1, GLRX5, GLUL, GMDS, GMNN, GMPS, GNAI2, GNAS, GNB1, GNB2, GNG3, GNG5, GOLGA4, GOLGB1, GOLIM4, GOLM1, GPBP1, GPC1, GPC2, GPC3, GPC6, GPM6B, GPX4, GPX7, GRID2, GRIN2A, GRINA, GRSF1, GSK3B, GSN, GSPT1, GSTO1, GSTP1, GTF2A2, GTF2I, GTF3A, GTPBP4, GTSE1, GYPC, H1-0, H1-10, H1-2, H1-3, H1-4, H1-5, H2AC17, H2AC20, H2AX, H2AZ1, H2AZ2, H3-3B, H3C2, H4C3, HACD3, HADH, HADHA, HADHB, HAPLN1, HDAC2, HDGF, HDGFL2, HDIP1, HDLBP, HELLS, HELZ, HES1, HES4, HES6, HIF1A, HINT1, HIPK2, HIPK3, HJV, HLA-A, HMGA1, HMGA2, HMGB1, HMGB2, HMGB3, HMGCR, HMGCS1, HMGN1, HMGN3, HMGXB4, HMMR, HNRNPA0, HNRNPA1, HNRNPA2B1, HNRNPA3, HNRNPAB, HNRNPC, HNRNPD, HNRNPDL, HNRNPF, HNRNPH1, HNRNPH3, HNRNPM, HNRNPR, HNRNPU, HNRNPUL1, HOXA7, HOXA9, HP1BP3, HPF1, HRC, HSBP1, HSP90AA1, HSP90AB1, HSP90B1, HSPA4, HSPA5, HSPA8, HSPA9, HSPB1, HSPB3, HSPD1, HSPE1, HSPH1, HTATSF1, HTRA1, IARS2, ID1, ID2, ID3, ID4, IDH2, IDI1, IFI27L2, IFITM3, IGBP1, IGDCC3, IGF1R, IGF2BP1, IGF2BP2, IGF2BP3, IGFBP2, IGFBP4, IGFBP5, IGFBP7, IGFBPL1, IL11RA, IL13RA1, IL17B, ILF2, ILF3, IMPDH2, INA, INPP4B, INSIG1, INSM1, IPO5, IPO7, IRF2BP2, ISCU, ISG15, ISYNA1, ITGA4, ITGA6, ITGAE, ITGB1, ITM2A, ITM2B, ITM2C, JAM2, JAM3, JARID2, JMJD1C, JPT1, JSRP1, JUND, KAT6B, KATNBL1, KCNE5, KCTD12, KDELR1, KDM1A, KDM5B, KIF11, KIF14, KIF15, KIF18A, KIF1A, KIF1B, KIF20B, KIF22, KIF23, KIF24, KIF2C, KIF4A, KIF5B, KIF5C, KIFAP3, KLC1, KLF5, KLHL13, KLHL31, KLHL40, KLHL41, KMT2A, KMT2C, KMT2E, KNOP1, KPNA2, KPNA4, KPNB1, KRAS, KREMEN2, KRT10, KRT18, KRT8, KTN1, LAMC1, LAMTOR2, LAMTOR5, LAPTM4A, LAPTM4B, LARS1, LBR, LBX1, LDHA, LDHB, LGALS1, LGALS3, LGR4, LHFPL6, LHX9, LIG1, LIMA1, LIMCH1, LIMS1, LITAF, LIX1, LMAN1, LMNA, LMNB1, LMO4, LMO7, LMOD3, LPAR4, LPIN2, LRIG3, LRPPRC, LRRC39, LRRFIP1, LRRN1, LSAMP, LSM3, LSM4, LSM5, LSM7, LSM8, LTAP1, LTBP1, LUC7L3, LY6H, LYPD1, MAB21L1, MAB21L2, MACF1, MACIR, MACROH2A1, MAD2L1, MAGED1, MALSU1, MAN1A2, MANF, MAP1A, MAP1B, MAP1LC3B, MAP2, MAP2K1, MAP2K2, MAP4, MAP4K4, MAP7D1, MAP9, MAPK1, MAPRE1, MARCKS, MARCKSL1, MAT2A, MATN1, MATN4, MCM3, MCM7, MDFI, MDH1, MDH2, MDK, MEA1, MECOM, MEF2C, MEIS2, MEST, MET, METAP2, METTL26, METTL9, MEX3A, MFAP1, MGP, MGST3, MIA, MIB1, MICOS13, MICU1, MICU2, MID1, MIDN, MIMS2, MIS18BP1, MITF, MKI67, MLEC, MLF2, MLLT11, MLLT3, MMADHC, MNAT1, MORF4L1, MORF4L2, MOSPD1, MOXD1, MPC1, MPC2, MPST, MPZ, MRAS, MRC2, MRLN, MRPL11, MRPL14, MRPL20, MRPL3, MRPL34, MRPL41, MRPL51, MRPL52, MRPL57, MRPS15, MRPS21, MRPS34, MRPS6, MSI2, MSMO1, MSN, MSRB2, MSTN, MSX1, MSX2, MT-ATP6, MT-ATP8, MT-CO1, MT-CO2, MT-CO3, MT-ND1, MT-ND2, MT-ND3, MT-ND4, MT-ND5, MTCH1, MTDH, MTPN, MTURN, MXD4, MYADM, MYBL2, MYBPH, MYEF2, MYH10, MYH3, MYH8, MYH9, MYL1, MYL11, MYL12A, MYL12B, MYL4, MYL6, MYL6B, MYL9, MYMK, MYO10, MYO18B, MYOD1, MYOF, MYOG, MYOM1, MYOT, MYOZ2, MZT1, MZT2B, NACA, NAE1, NAP1L1, NAP1L4, NARS1, NASP, NAV1, NAV2, NAV3, NCAM1, NCAPG, NCOA1, NCS1, NDC80, NDN, NDUFA1, NDUFA11, NDUFA5, NDUFA6, NDUFA8, NDUFAB1, NDUFAF3, NDUFAF8, NDUFB1, NDUFB11, NDUFB2, NDUFB5, NDUFB8, NDUFC1, NDUFS1, NDUFS5, NDUFS6, NDUFS8, NDUFV1, NDUFV3, NEB, NEDD4L, NEFL, NEFM, NELFE, NELL2, NENF, NES, NEUROD4, NEXN, NFIA, NFIB, NHERF1, NHLH1, NHP2, NICOL1, NID1, NIFK, NIN, NIPBL, NKAIN4, NKTR, NLRP1, NMRK2, NOP10, NOP53, NOP56, NOP58, NOTCH3, NOVA1, NPEPPS, NPM1, NPR3, NR2F1, NR2F2, NR2F6, NRDC, NRK, NSA2, NSD1, NSD2, NSD3, NSFL1C, NT5DC2, NUCKS1, NUCLEOLIN, NUDC, NUDT1, NUF2, NUSAP1, NUTF2, OAF, OAZ1, OAZ2, OBSL1, OCIAD1, ODC1, OLFM1, ONECUT2, OSBPL8, OST4, OSTC, OXA1L, P4HB, PABPC1, PABPC4, PABPN1, PAFAH1B3, PAICS, PAIP2, PAK2, PAK3, PALLD, PALMD, PAM, PAPSS2, PARK7, PARM1, PARP1, PAX3, PAX8, PBK, PBRM1, PCBP1, PCBP2, PCBP4, PCDH10, PCDH17, PCDH18, PCM1, PCNA, PCOLCE, PCSK1N, PDCD5, PDGFA, PDGFC, PDGFRA, PDHA1, PDHB, PDIA3, PDIA4, PDLIM3, PDLIM4, PDLIM5, PDZRN3, PEBP1, PEG10, PFDN2, PFDN5, PFN1, PGD, PGK1, PGLS, PGP, PGRMC1, PHB2, PHF6, PHGDH, PHIP, PHLDA1, PHPT1, PIK3R1, PITX2, PJA2, PKDCC, PKIA, PKM, PLCE1, PLEC, PLEKHA5, PLGRKT, PLP1, PLPPR3, PLS3, PMEL, PMP22, PNISR, PNN, PNRC1, PNRC2, POLD2, POLE4, POLR2A, POLR2F, POLR2I, POLR2L, PON2, POSTN, POU2F2, POU3F2, PPA1, PPDPF, PPFIBP1, PPIB, PPIG, PPM1G, PPP1CA, PPP1R14A, PPP1R14B, PPP1R14C, PPP1R17, PPP2R1A, PRDX1, PRDX2, PRDX3, PRDX4, PRDX5, PRDX6, PRELID1, PREX1, PRICKLE1, PRKAB2, PRKDC, PRMT1, PRMT2, PRPF38B, PRPF40A, PRPF6, PRRC2B, PRRX1, PRXL2A, PSAP, PSIP1, PSMA3, PSMA4, PSMA7, PSMB1, PSMB2, PSMB3, PSMB4, PSMB6, PSMC3, PSMC5, PSMD1, PSMD12, PSMD2, PSMD4, PSMD6, PSMD8, PSME1, PSME2, PTBP1, PTGES3, PTMA, PTMS, PTN, PTPRF, PTPRZ1, PTTG1, PTTG1IP, PUF60, PURB, QKI, QPRT, RAB13, RAB2A, RAB7A, RABL6, RAC1, RACK1, RAD21, RAD23A, RALGDS, RALGPS2, RAN, RANBP1, RAP1GDS1, RAPGEF5, RAPSN, RASD1, RASSF4, RB1, RBFOX2, RBIS, RBM17, RBM24, RBM3, RBM8A, RBMX, RBP1, RCC2, RCN2, RERE, RFC1, RFLNA, RFX4, RGS10, RGS2, RHEB, RHOBTB3, RHOC, RHOQ, RIF1, RIOX2, RIPPLY3, RMND5A, RND2, RND3, RNF217, RNF7, RNPS1, ROBO1, ROCK1, ROCK2, ROMO1, RPA3, RPAIN, RPL10, RPL10A, RPL11, RPL12, RPL13, RPL13A, RPL14, RPL18, RPL18A, RPL19, RPL21, RPL22, RPL22L1, RPL23, RPL23A, RPL24, RPL26L1, RPL27, RPL27A, RPL28, RPL29, RPL3, RPL30, RPL31, RPL32, RPL34, RPL35, RPL35A, RPL36, RPL36A, RPL36AL, RPL37, RPL37A, RPL38, RPL39, RPL4, RPL41, RPL5, RPL6, RPL7, RPL7A, RPL8, RPL9, RPLP0, RPLP1, RPLP2, RPN2, RPRM, RPS10, RPS11, RPS12, RPS13, RPS14, RPS15, RPS15A, RPS16, RPS17, RPS18, RPS19, RPS2, RPS20, RPS23, RPS24, RPS25, RPS26, RPS27, RPS27A, RPS27L, RPS28, RPS29, RPS3, RPS3A, RPS4X, RPS5, RPS6, RPS7, RPS8, RPS9, RPSA, RRAGD, RRBP1, RRM1, RRP1B, RSF1, RSL1D1, RSL24D1, RSPO3, RSRC2, RTL8A, RTL8C, RTN1, RTN2, RTN3, RTN4, RTRAF, RUNX1T1, RWDD1, RXRG, RYR1, S100A10, S100A11, S100A13, S100A6, S100B, SAE1, SAFB, SAR1A, SARAF, SASH1, SAT1, SAT2, SBDS, SC5D, SCAF11, SCAND1, SCD, SCG3, SCRIB, SCRN1, SCX, SDC2, SDCBP, SDK2, SEC11A, SEC31A, SEC61B, SEC61G, SEC62, SEC63, SELENOP, SELENOW, SEM1, SEMA3D, SEMA6A, SERBP1, SERINC1, SERP1, SERPINE2, SERPINF1, SESN3, SET, SF3A3, SF3B1, SF3B2, SFPQ, SFRP1, SFRP2, SGCA, SGCB, SGCD, SGO2, SGTA, SH3BGRL, SH3BGRL3, SH3GLB1, SH3PXD2A, SHD, SHISA2, SHOX2, SINHCAF, SIRT2, SIVA1, SIX1, SKA2, SKP1, SLC25A3, SLC25A36, SLC25A4, SLC25A5, SLC25A6, SLC38A1, SLC38A2, SLC66A2, SLF2, SLIRP, SMAP1, SMARCA1, SMARCA4, SMARCA5, SMARCB1, SMARCC1, SMARCD3, SMC1A, SMC2, SMC3, SMC4, SMC6, SMCHD1, SMDT1, SMIM30, SMOC1, SMPX, SMS, SMYD1, SNCG, SNORC, SNRNP25, SNRPA, SNRPA1, SNRPB, SNRPB2, SNRPD1, SNRPD3, SNRPE, SNRPF, SNRPG, SNRPN, SNTB1, SNX18, SNX3, SOD1, SON, SORBS1, SORBS2, SOX11, SOX2, SOX4, SOX5, SOX6, SOX9, SPAG9, SPARC, SPARCL1, SPATS2L, SPCS1, SPCS3, SPDL1, SPG21, SPIN1, SPTAN1, SPTBN1, SQLE, SRGAP1, SRL, SRM, SRP14, SRP68, SRPK3, SRRM1, SRRM4, SRRT, SRSF2, SRSF3, SRSF4, SRSF7, SRSF9, SSB, SSBP1, SSBP2, SSBP3, SSBP4, SSR2, SSR3, SSR4, SSRP1, SSTR2, ST13, STAC3, STC1, STC2, STIP1, STK24, STK25, STK26, STK39, STMN1, STMN2, STMN4, STOML2, STRAP, STRN3, SUB1, SUCLG1, SUCO, SUGT1, SULF2, SUMO3, SUPT16H, SUPT4H1, SUZ12, SVBP, SVIL, SYAP1, SYF2, SYNCRIP, SYNE1, SYNE2, SYNPO2L, SYT1, SYT4, TACC3, TAF10, TAGLN3, TALDO1, TAOK1, TARS1, TAX1BP1, TBC1D1, TBCA, TBCB, TBL1XR1, TBX15, TCEA3, TCEAL4, TCEAL7, TCEAL8, TCEAL9, TCERG1, TCF25, TCF4, TCF7L1, TCF7L2, TCP1, TEAD4, TFAP2B, TFDP2, THBS1, THOC7, THRAP3, THSD7A, THSD7B, TIMCC, TIMM13, TIMM8B, TIMP1, TIMP3, TJP1, TKT, TLE1, TLE4, TLE5, TLN1, TM9SF3, TMBIM6, TMED10, TMED4, TMED9, TMEM109, TMEM123, TMEM147, TMEM14C, TMEM160, TMEM167A, TMEM176A, TMEM219, TMEM258, TMEM47, TMEM59, TMEM88, TMEM97, TMPO, TMSB10, TMSB15A, TMSB4X, TNC, TNIK, TNNC1, TNNC2, TNNI1, TNNI2, TNNT1, TNNT2, TNNT3, TNPO1, TNRC6B, TNS3, TOMM20, TOMM22, TOMM7, TOP1, TOP2A, TOP2B, TP53BP2, TPBG, TPI1, TPM1, TPM2, TPM3, TPM4, TPR, TPRKB, TPT1, TPX2, TRA2B, TRAF5, TRAM1, TRDN, TRIL, TRIM24, TRIM28, TRIM44, TRIM55, TRIP11, TRIP12, TRMT112, TSC22D1, TSC22D3, TSHZ2, TSN, TSPAN3, TSPAN7, TSPO, TTC3, TTK, TTN, TTYH1, TUBA1A, TUBA1B, TUBA4A, TUBB, TUBB2A, TUBB2B, TUBB4B, TUFM, TULP4, TUT4, TXLNB, TXN, TXNDC17, TXNIP, TXNL1, TXNL4A, TYMS, UACA, UBA1, UBA2, UBA52, UBB, UBC, UBE2C, UBE2D3, UBE2E2, UBE2G2, UBE2H, UBE2I, UBE2M, UBE2N, UBE2QL1, UBE2R2, UBE2S, UBE2T, UBE2V2, UBL3, UBL5, UBR4, UBTF, UCHL1, UCP2, UGP2, UNC45B, UQCC2, UQCR10, UQCR11, UQCRB, UQCRC1, UQCRH, UQCRQ, USO1, USP1, USP11, USP14, USP22, USP9X, UTP11, VAMP5, VAMP8, VAPA, VASP, VCAN, VCP, VDAC1, VDAC2, VDAC3, VEGFD, VGLL2, VGLL4, VIM, VPS28, VPS29, VPS35, WBP11, WDR43, WDR44, WFDC2, WFIKKN1, WRNIP1, WT1, WWP2, WWTR1, XIRP2, XPO1, XPO4, XRCC5, XRCC6, XRN2, YBX1, YBX3, YES1, YPEL5, YTHDF2, YWHAB, YWHAE, YWHAG, YWHAH, YWHAQ, YWHAZ, ZBTB20, ZC3H13, ZCRB1, ZEB1, ZFAND5, ZFHX3, ZFHX4, ZFP36L1, ZFP36L2, ZFR, ZFYVE16, ZIC2, ZKSCAN1, ZMAT2, ZMYND8, ZNF106, ZNF22, ZNF292, ZNF428, ZNF462, ZNF622, ZNF770, ZRANB2, ZWINT, ZYG11B
